Source: Rummagene, which extracts columns of genes from supplementary tables. Genes are given as human symbols even where the study used another organism, and not in the table's order.

Genes (62): ABAT, ACADSB, AGR2, AGR3, APBB2, AR, BCL2, CA12, CELSR1, CHCHD5, COX6C, CPEB3, CPEB4, CREB3L4, CXXC5, DACH1, DCPH1, DNAJC12, DNALI1, ELAPOR1, ELOVL5, ESR1, FBP1, FOXA1, GALNT7, GATA3, GFRA1, GPR160, IFT88, IL6ST, INPP4B, INPP5J, KCTD3, LRBA, LRIG1, MAGED2, MRTFB, MYB, NAT1, NAT2, NME3, NRIP1, PTP4A2, RERG, SCUBE2, SEMA3C, SLC16A6, SLC19A2, SLC39A6, SYTL2, TBX3, TCEAL1, TCEAL4, TFF3, TMEM25, TSPAN13, TTC39A, VAV3, WWP1, XBP1, ZNF552, ZNF587
Column: pone.0013073.s008.xlsx-Supplementary_Table_2-Unnamed_1
Caption: genes total with ESR1, a central gene in the luminal cluster (Fig. S3 and **Table S3**)  c-Myb, ESR1, and GATA3 gene signatures define many luminal cluster genes. GenBank accession numbers and gene symbols of the 79 genes highly correlated with the ESR1 gene node (0.65 node correlation). Overlapping genes with c-Myb, ESR1, and GATA3 gene signatures are listed.(0.01 MB XLSX)  Click here for additional data file

Paper: PMC2951337
